Paper: PMC5508529
Source: Rummagene, which extracts columns of genes from supplementary tables. Genes are given as human symbols even where the study used another organism, and not in the table's order.

Column: mmc1.docx-1-Gene
Caption: Supplementary material
Genes (14): GPAT3, BNIP3L, MGLL, DGAT1, FASN, GPAT4, BNIP3, PINK1, SCD5, CPT1A, SCD, SREBF1, ACTB, GPAM

Column: mmc1.docx-2-Target_gene
Caption: Supplementary material
Genes (5): BNIP3, HIF1A, FOXO3, BNIP3L, PINK1
